Paper: PMC5374559 (part 2 of 2)
Source: Rummagene, which extracts columns of genes from supplementary tables. Genes are given as human symbols even where the study used another organism, and not in the table's order.

Column: 12859_2017_1462_MOESM3_ESM.xlsx-Sheet1-Gene_1
Caption: we used two criterions to evaluate the identified biomarkers (see Additional files 1, 2, **3**)  biomarker-GSE35713.xlsx, the identified biomarkers in GSE35713 dataset. (XLSX 116 kb)
Genes (871): A2M AATF ABCA1 ABL1 ACIN1 ACTB ACTG1 ACTN1 ACTN2 ACTN3 ACVR1 ACVR2B ADAM15 ADAM19 ADAM9 ADAR ADM ADORA1 ADRB1 AFDN AGO1 AGO2 AHR AKAP9 AKT1 AKT1S1 AKT3 ALDOA ALOX5 ANAPC5 ANGPTL3 ANK3 ANKS1B ANXA1 ANXA2 AP1B1 AP1M1 AP2A2 AP2B1 AP2M1 APBA1 APBA2 APBB3 APC APCS APEX1 APEX2 APLP1 APLP2 APOB APOH AR ARF1 ARF3 ARF6 ARHGAP26 ARHGEF11 ARHGEF5 ARHGEF6 ARHGEF7 ARL5B ARPC1B ARRB1 ARRB2 ARSA ASAP1 ASAP2 ASF1A ATF1 ATF2 ATF7 ATF7IP ATN1 ATP2B1 ATP5MF ATRX ATXN1 AXIN1 BACE1 BAD BAG6 BAIAP2 BAP1 BATF BAZ1A BCAP31 BCL2 BCL2L11 BCL2L2 BCL3 BCL6 BDNF BHLHE40 BIN1 BLOC1S2 BMP4 BMPR1B BMX BOC BRCA1 BRMS1L BSG BTBD2 BTK BTRC C1QA C3 C5AR1 CALM1 CALR CAMK1 CAMK2A CAMK2B CAMK2G CANX CAPNS1 CASK CASP1 CASP2 CASP3 CASP4 CASP6 CASP7 CASP8 CASP8AP2 CASR CAST CATSPER1 CAV1 CAV3 CBL CBLB CCDC106 CCDC85B CCL19 CCL2 CCL21 CCL22 CCL3 CCL3L1 CCL4 CCL7 CCL8 CCN2 CCNA2 CCNB1 CCND2 CCNE2 CCNG1 CCNT1 CCR1 CCR5 CD101 CD163 CD2 CD247 CD28 CD2AP CD36 CD40 CD40LG CD46 CD7 CD74 CD81 CD8A CD9 CD93 CDC14A CDC42 CDC42EP1 CDC7 CDH11 CDH12 CDH18 CDH19 CDH2 CDH7 CDK1 CDK2 CDK5 CDKN1A CDKN1B CDKN3 CEBPA CEBPB CEBPD CELSR1 CFL1 CFLAR CFTR CHD1 CHST15 CHTF8 CHUK CIB1 CIP2A CITED2 CKAP4 CLK1 CNOT1 COL1A1 COL4A2 COL6A2 COL7A1 COL9A2 COPG1 COPS3 COPS4 COPS5 COPS6 COPS7A CORO1A CORO1B CPNE2 CPSF3 CPSF7 CRB3 CREB1 CREBBP CREM CRK CRY1 CRYAB CSF1 CSF1R CSF2 CSF2RB CSF3R CSK CSNK1D CSNK2A1 CSNK2A2 CSNK2B CSTA CTBP1 CTBP2 CTLA4 CTNNB1 CTNND1 CTSB CTSD CTSL CTTN CUL9 CUX1 CXCR4 CYBA CYBB CYFIP1 DAB2 DAPK1 DAXX DAZAP2 DBF4 DBNL DDR1 DDX17 DDX20 DDX21 DEK DHX9 DIAPH1 DICER1 DLG1 DLG2 DLGAP2 DMAP1 DMXL2 DNAJB1 DNM1 DNMT1 DOCK2 DOK1 DOK2 DPH1 DPP4 DTX2 DUSP1 DUSP2 DUSP3 DUSP4 DUSP6 DVL3 DYNLL1 E2F1 ECE1 EDIL3 EDN1 EDNRB EED EEF1A1 EEF1D EEF1G EEF2 EEF2K EFNB2 EGFR EGR1 EID2 EIF2AK2 EIF3L EIF4B EIF4E2 EIF4EBP1 EIF4G1 ELP2 EN2 ENG EP300 EPB41 EPB41L1 EPHB2 EPHB3 EPS8 ERAP1 ERBB3 ERBB4 ERG28 ERN1 ESR1 ESR2 ESRRA ETS1 EYA1 EYA4 EZH2 EZR F13A1 FABP5 FAF1 FANCA FANCD2 FANCL FAP FAS FASLG FBLIM1 FBLN1 FBP1 FCER1G FCGR1A FCGR2A FCGR3A FCHSD2 FGF17 FGF2 FGF7 FGFR1 FGR FHIT FHL1 FHL2 FHL3 FLII FLNA FLNB FN1 FNTA FOS FOSB FOXA2 FOXG1 FOXH1 FOXO1 FPR1 FSCN1 FYN G3BP2 GAA GAB1 GAB2 GABARAP GADD45A GADD45B GAN GAPDH GATA2 GATA3 GATA4 GBA1 GBP2 GDF9 GFAP GGA1 GIT1 GLRX2 GLS GLUL GMFB GNA12 GNAI2 GNAI3 GNAS GNB1 GNB2 GNB4 GNB5 GNL3 GOLGA2 GPAA1 GPNMB GPS1 GPS2 GRB10 GRB2 GRIA2 GRIK2 GRIN1 GRIN2B GRK2 GSDME GSK3A GSK3B GSPT1 GTF2A1 GTF2B GTF2E1 GTF2E2 GTF2I GTF3C4 H4C1 HAND2 HAP1 HBEGF HBP1 HCK HCLS1 HDAC1 HDAC2 HDAC3 HDAC4 HDAC5 HES1 HES5 HGS HIP1 HIPK1 HIPK2 HIPK3 HK1 HK2 HK3 HMGCR HMGN3 HNF4A HNRNPA1 HNRNPC HNRNPD HNRNPH1 HNRNPL HNRNPLL HNRNPU HOMER1 HOXA5 HOXB2 HRAS HSP90AA1 HSP90AB1 HSPA2 HSPA5 HSPA8 HSPA9 HSPB1 HSPG2 HTRA1 HTRA2 HTT HUWE1 ICAM1 ID2 IER3 IFNAR1 IFNGR1 IGF1 IGF1R IGFBP5 IKBKB IKBKG IKZF1 IKZF3 IKZF4 IL1R1 IL1RAP IL27RA IL2RA IL2RB IL4R IL6 IL6ST IL7R ILK INSR IQGAP1 IRAG1 IRAK1 IRAK3 IRF1 IRF2 IRF2BPL IRF5 IRF7 IRF9 IRS2 ITGA5 ITGAV ITGAX ITGB1 ITGB2 ITGB3 ITK ITPR1 JAK1 JAK2 JAK3 JDP2 JMY JUN JUNB KAT2A KAT2B KAT5 KCNJ2 KDM5A KHDC4 KHDRBS1 KHDRBS2 KIF13A KIF1B KIF23 KIF5C KITLG KLC2 KLF5 KPNB1 LASP1 LCK LCP2 LEF1 LGALS1 LIFR LITAF LMNA LMNB1 LMO2 LRIF1 LRP1 LRP12 LRP2 LRPAP1 LTB LTBP3 LTBR LYN MAGEA12 MAML3 MAP1A MAP2K1 MAP2K2 MAP2K6 MAP2K7 MAP3K3 MAP3K5 MAP3K8 MAPK1 MAPK12 MAPK14 MAPK3 MAPK7 MAPK8 MAPKAPK2 MAX MBD1 MBP MCM3 MDFI MDK MDM2 MDM4 MECR MED15 MED22 MED24 MED25 MED28 MED8 MEF2A MGAM MIF MITF MKNK1 MLH1 MMP1 MMP7 MMP9 MOAP1 MS4A2 MSN MXD1 MXI1 MYC MYD88 MYO5A NAA38 NAP1L1 NCF1 NCF2 NCF4 NCK2 NCOA2 NCOA4 NCOR2 NDFIP2 NDRG1 NEDD4 NEFL NEK6 NF1 NFAM1 NFATC4 NFKB1 NFKB2 NFKBIA NID1 NKX3-1 NLGN1 NLRC4 NLRP12 NMI NOD2 NOP2 NOTCH2 NOTCH3 NR1H2 NR1I2 NR3C1 NR4A2 NRBF2 NRGN NRIP1 NRP1 NRP2 NRXN1 NTN4 NTRK2 NTRK3 NUMB NUP50 OCLN PABPC1 PACS1 PAFAH1B3 PAG1 PAK1 PAK2 PAK4 PARD6A PARD6B PATJ PCBP1 PCBP2 PDCD4 PDCD6IP PDE6D PDGFA PDGFC PDGFRA PDK1 PDLIM7 PDPK1 PEA15 PEBP1 PECAM1 PF4 PFN1 PGLS PGR PHB1 PHLDA1 PIK3AP1 PIK3CA PIK3CB PIK3CD PIK3R1 PIK3R2 PIP5K1A PKIA PLA2G4A PLAT PLAU PLCG1 PLCG2 PLD1 PLD2 PLK1 PLSCR1 PML PNN PNRC1 PNRC2 POLB POLH POLR1B POLR1C POLR2E POLR3F POP1 PPARD PPARG PPIF PPP1CA PPP1R16A PPP1R17 PPP1R18 PPP2R1A PPP4C PRDX6 PRKAA1 PRKCA PRKCB PRKCD PRKCI PRKD1 PRKDC PRKG1 PRKN PRMT1 PRPF40A PRRX2 PSMC5 PSMD11 PSMD2 PSMF1 PTBP1 PTCD3 PTEN PTK2 PTN PTPN11 PTPN2 PTPN6 PUF60 PXN PYCARD QKI RAB13 RAB17 RAB3A RABGEF1 RAC1 RACK1 RAF1 RAMAC RANBP2 RANBP9 RAP1A RASA1 RB1 RBBP7 RBL1 RBL2 RBM7 RBMX REL RELB RGL1 RGS12 RHOA RIOX2 RIPK2 RIPK3 RNF11 RNF144B RNF19A RPL10 RPP21 RPP25 RPP38 RPS27A RPS6 RPS6KA1 RPS6KA3 RPS6KA5 RPS6KB1 RPS6KC1 RRAS2 RSF1 RXRA S100A8 SATB1 SCAF11 SCARB2 SDC2 SDC3 SDC4 SDCBP SF1 SH3BP2 SHANK1 SHC1 SIAH1 SIRT2 SKIL SLC4A1 SLC4A7 SMAD2 SMAD3 SMAD4 SMAD5 SMARCB1 SMYD2 SNAP29 SNX2 SORBS3 SOX10 SOX5 SPARC SQSTM1 SRC SREBF1 SRPK1 SRRM1 SRSF3 STAP2 STAT1 STAT3 STAT5A STRAP STX1A STX4 STX7 SYK TAF12 TAF13 TAF15 TEAD1 TENT5A TFPI TGFB1I1 THBS1 TICAM1 TICAM2 TLR2 TLR4 TNF TNFAIP3 TNFRSF11A TNFRSF1A TP53 TP53BP2 TPM4 TRAF2 TRIM21 TRIM24 TRIP10 TSG101 TTC19 TUBA4A TUBB TXK TXNIP U2AF1 UBE2N UPF2 UPF3B URI1 VDR VEGFA YBX3 YWHAB YY1

Column: 12859_2017_1462_MOESM3_ESM.xlsx-Sheet1-Gene_2
Caption: we used two criterions to evaluate the identified biomarkers (see Additional files 1, 2, **3**)  biomarker-GSE35713.xlsx, the identified biomarkers in GSE35713 dataset. (XLSX 116 kb)
Genes (888): ACKR1 ACTG1 AGO1 AGO2 AKT1S1 ALOX5 ALOX5AP ANXA5 AP2B1 APLP2 ARF6 ARHGEF11 ARHGEF7 ARPC1B ARRB1 ARRB2 ASAP2 ATF2 ATF7IP ATRX ATXN1 BCAP31 BIN1 BLOC1S6 BMP8B BMPER BRCA1 C1QA C3AR1 C5AR1 C5AR2 CADPS2 CALCRL CALM1 CAMK1 CAMK2A CAMK2G CAMK2N2 CANX CAP1 CAPNS1 CASP7 CASP8 CBL CBLB CCDC88A CCL22 CCL4 CCNB1IP1 CCNT1 CCR1 CCR2 CCR5 CCR7 CD247 CD28 CD9 CD93 CDH18 CDH2 CDH6 CDH7 CDK2 CDK5 CDKN1A CDKN1B CDON CEBPA CEBPB CEBPD CFAP57 CFL1 CFLAR CFP CLIC1 CNOT2 CNOT8 CNTNAP3 COL1A1 COL4A2 COPS5 CORO1A COTL1 CPNE2 CREB1 CREB3 CREM CRIPTO CRK CRMP1 CSF1R CSF2RA CSK CSNK1A1 CSNK1D CSNK2A1 CSNK2B CSRP1 CTNNA1 CTNNB1 CTSB CTSL CTTN CUX1 CXCL8 CXCR4 CYBB DAB2 DAXX DAZAP2 DLG1 DLGAP2 DNMT1 DOK1 DOK3 DPP4 DVL3 DYNLL1 E2F1 EDN1 EDNRB EED EEF1D EEF1G EGFR EID2B EIF4EBP1 ELOC ENG EP300 EPB41 EPHB1 EPHB2 EPHB3 EPS15 ERBB3 ERBB4 ESR1 ETS1 ETS2 EZH2 EZR F12 FANCL FAP FAS FBLN1 FBP1 FBXO30 FCGR3A FEM1B FGD6 FGF7 FGFR1 FGFR4 FGR FHL2 FHL3 FLII FLNA FLNB FN1 FNBP1 FNTA FOS FOXA2 FOXH1 FOXO1 FOXO3 FPR1 FYN G3BP1 GAB2 GABPB1 GADD45B GALNT6 GAPDH GATA2 GDF11 GDF9 GFAP GGA1 GIT1 GLUL GNA12 GNAI2 GNAI3 GNAQ GNAS GNB1 GNB2 GNG2 GNG4 GNG5 GNG7 GOLGA5 GP1BA GPS1 GPS2 GRAP2 GRB10 GRB2 GRID1 GRIK2 GRIN1 GRIN2A GRIN2B GRK6 GRM1 GRN GSK3A GSK3B GSN GTF2I H3-4 HAND2 HAP1 HCK HDAC1 HDAC2 HDAC3 HDAC4 HDAC5 HDLBP HES1 HEXIM1 HEYL HIF1A HIP1 HIPK2 HIPK3 HLA-A HNRNPL HNRNPU HOMER3 HOOK1 HOXA5 HSPA5 HSPA8 HSPB1 HSPG2 HTR6 HTRA1 HTT ID2 IFNGR1 IGF1R IGSF1 IKBKB IKZF1 IKZF2 IKZF3 IKZF5 IL2RB IL4R IL6ST IL7R ILK INA ING1 INHBA INSIG1 INSR IQGAP1 IRAG1 IRAK1 IRAK3 IRF2 IRF7 IRS2 ITGA3 ITGA5 ITGA6 ITGAV ITGAX ITGB1 ITGB2 ITGB3 ITK ITPR1 JAK1 JAK2 JAK3 JDP2 JMY JUN JUNB KAT2A KAT2B KAT5 KCNA3 KCNJ2 KCNJ4 KHDRBS1 KIF23 KIT KLHDC2 KLHL12 KMT5C KPNA2 KPNA5 KRAS LAIR1 LAMP1 LASP1 LCK LEF1 LGALS1 LIFR LIN7A LMNA LMNB1 LPAR1 LPAR3 LRP1 LRP2 LRP2BP LRRC7 LUC7L3 LYN LYST MACROH2A1 MAD2L2 MAF MAFB MAP1A MAP1B MAP2K2 MAP2K7 MAP3K3 MAP3K5 MAP3K8 MAP7D1 MAPK1 MAPK12 MAPK14 MAPK3 MAPK8 MAPKAPK2 MAPKAPK3 MAPKAPK5 MAPT MAX MBD1 MBIP MCM3 MCM4 MCM6 MDK MDM2 MDM4 MED15 MED25 MED8 MED9 MEF2A MEIS1 MEOX2 MIF MITF MKNK1 MLF1 MLH1 MMP1 MMP7 MMP8 MMP9 MN1 MOAP1 MRGBP MSN MSX2 MUC16 MUTYH MX1 MXD1 MXI1 MYBL1 MYC MYCBP2 MYD88 MYO1E MYO5A MYPN NAA38 NACA NAPA NBN NCBP2 NCF1 NCF2 NCF4 NCK2 NCOA1 NCOA2 NCOA3 NCOR1 NCOR2 NDN NDUFS7 NEDD4 NEFL NF1 NFATC4 NFKB1 NFKB2 NFKBIA NFKBIZ NHERF4 NID1 NINL NKRF NKX2-5 NLRC4 NLRP12 NOD1 NOD2 NOLC1 NOS1 NOTCH2 NOTCH3 NPHP1 NPM1 NPPA NR1I2 NR3C1 NR3C2 NRAS NRGN NRIP1 NRP2 NRXN1 NTRK2 NTRK3 NUFIP1 NUMB NUP50 NUP62 OPHN1 P2RX7 PABPC1 PACS1 PAFAH1B2 PAFAH1B3 PAG1 PAIP2 PAIP2B PAK1 PAK2 PAK4 PAN2 PAN3 PAPOLA PARD6A PARD6B PARP10 PARVG PCBP1 PCBP2 PCYT1A PDCD4 PDCD6 PDGFRA PDLIM7 PDPK1 PEA15 PECAM1 PF4 PFDN1 PFKM PFN1 PGD PGR PHC2 PIAS1 PIK3AP1 PIK3C3 PIK3CA PIK3CD PIK3R1 PIN1 PIP4K2B PIP5K1A PIP5KL1 PKD2 PKIA PLA2G4A PLAT PLAU PLAUR PLCG1 PLCG2 PLD1 PLD2 PLIN2 PLP2 PLSCR1 PML PNISR POLB POLH POLR1B POLR1D POLR1E POLR2E POLR2G POLR2L POLR3F PPARA PPARG PPBP PPIG PPM1A PPP1CA PPP1R11 PPP1R8 PPP1R9B PPP2R1A PPP3R1 PPP4C PRDX6 PRELP PRKAA1 PRKACA PRKACB PRKAR2B PRKCA PRKCB PRKCD PRKCH PRKCI PRKD1 PRKDC PRKG1 PRKN PRKRA PRMT1 PRMT2 PRNP PRP4K PSAP PSEN1 PSEN2 PSMC5 PSMD11 PSME3 PTAFR PTBP1 PTGES3 PTGFRN PTK2 PTN PTPN11 PTPN12 PTPN2 PTPN21 PTPN6 PTPRC PTPRE PTPRM PUF60 PXN PYCARD PYGB QKI RAB1A RAB3A RAC1 RAC2 RACK1 RAF1 RANBP2 RANBP9 RAP1GDS1 RAPGEF1 RASA1 RASGRF1 RASGRP3 RB1 RBBP4 RBBP6 RBBP7 RBL1 RBL2 RBM39 RBM42 RBMX RDX REL RELA RELB REV1 RGL1 RGS12 RGS14 RGS19 RGS2 RHOA RHOU RIC8A RIMS2 RIPK1 RIPK2 RIT1 RORA RPL18A RPL21 RPL24 RPL5 RPL6 RPN2 RPP25 RPP38 RPP40 RPS10 RPS13 RPS27A RPS6KA1 RPS6KA2 RPS6KA3 RPS6KA5 RPS6KB1 RPTOR RRAS2 RRN3 RSF1 RSL24D1 RTN4 RXRA S100A10 S100A11 S100A7 S100A8 S100A9 SATB1 SCIN SCN1B SCN4A SCNN1B SCYL3 SDC2 SDC3 SDC4 SDCBP SELL SEMA3C SERF2 SERPINE1 SERPING1 SET SETDB1 SF1 SH2D1A SH3BP2 SH3BP5 SH3GLB1 SH3KBP1 SHANK1 SHB SHC1 SHC2 SIAH1 SIL1 SIN3A SIX1 SKAP2 SKIC8 SKIL SLC22A11 SLC25A34 SLC3A2 SLC4A7 SLC6A5 SMAD2 SMAD3 SMAD4 SMARCA5 SMARCC1 SMG1 SMN1 SNAPC5 SNAPIN SNCAIP SND1 SNRPA SNRPD2 SNX2 SNX4 SNX6 SNX9 SOCS1 SOCS2 SOCS3 SOCS6 SOD1 SORBS1 SORBS3 SOS1 SOSTDC1 SOX10 SOX6 SPARC SPDEF SPHK1 SPI1 SPRED1 SPTAN1 SPTBN1 SPTLC1 SQSTM1 SRC SREBF1 SRF SRPK1 SRRM1 SRRM2 SRSF3 SSH1 SSH2 STAM2 STAP2 STARD13 STAT1 STAT2 STAT3 STAT4 STAT5A STAT5B STAT6 STAU1 STK40 STRN3 STX1A STX4 SUMO1 SUMO3 SUMO4 SUPT3H SUV39H1 SUZ12 SYCP3 SYK SYN1 SYNJ1 SYNJ2 SYT2 SYTL5 TAF1 TAF12 TAF15 TAF9 TBL1X TBPL1 TCERG1 TEAD1 TENT5A TFPI TFPI2 TGFB1 TGFB1I1 TGFBI TGFBR1 TGFBR2 TGOLN2 THAP1 THBS1 THOC7 THRA TIAM1 TICAM1 TICAM2 TIMP2 TLE1 TLK1 TLN1 TLR2 TLR4 TLR5 TLR6 TLR8 TNC TNF TNFRSF11A TNFRSF11B TNFRSF1A TNFRSF1B TNFSF11 TNNI2 TNS1 TOLLIP TOP2A TP53 TP53BP2 TP63 TPM3 TPST1 TPST2 TRA2B TRAF1 TRAF2 TRAF4 TRAP1 TRAT1 TRIB1 TRIB3 TRIM24 TRIO TRIP10 TRIP4 TRIP6 TRPC4AP TSG101 TSHR TSLP TSPAN4 TTN TTR TUBA1B TUBA4A TUBB TUBG1 TXK TXN TXNRD1 TYK2 TYROBP U2AF1 U2AF2 UBA52 UBE2D3 UBE2E3 UBE2I UBE2L3 UBE2N UBE2V1 UBE2V2 UBXN11 ULK1 UNC13B UPF3B VAMP7 VASP VAV1 VAV3 VCAN VCP VDAC1 VDR VEGFA VHL VIM VPS37C VRK2 VWA1 WAS WBP11 WIPI1 WRN WWOX WWP2 XPO1 XRCC4 XRN1 YAP1 YBX1 YES1 YIPF3 YLPM1 YTHDC1 YWHAB YWHAG YWHAZ YY1 ZBTB16 ZBTB17 ZBTB2 ZBTB25 ZBTB48 ZEB1 ZEB2 ZFPM1 ZFYVE9 ZMYND11 ZNF148 ZNF205 ZNF707 ZRANB2 ZYX

Column: 12859_2017_1462_MOESM1_ESM.xlsx-Sheet1-Gene_1
Caption: sense. Thus, we used two criterions to evaluate the identified biomarkers (see Additional files **1**)  biomarker-GSE18732.xlsx, the identified biomarkers of GSE18732 dataset. (XLSX 40 kb)
Genes (255): A2M ABL1 ACTA1 ACTB ACTG1 ACTN2 ACVR1 ADORA1 ADORA2A AGTR1 AHSA1 AKAP8 AKTIP ANAPC2 ANXA2 APP AR ARHGDIB ARHGEF18 ARMCX2 ATF1 ATP5F1A B2M BAG2 BAG3 BCL2L1 BCR BIN1 BIRC2 BMI1 C1QA CAB39 CAD CALD1 CALM1 CALM2 CANX CAP1 CAP2 CASK CASP6 CASP7 CASP9 CAV1 CBX1 CBX3 CCDC85B CCND1 CCNH CD36 CD40 CD44 CD79B CDC27 CDC73 CDH5 CDKN1B CFLAR CHORDC1 CIB1 CLASP2 CLIP1 CNKSR1 COL1A1 COL1A2 COL3A1 COL6A3 COL7A1 COPS2 COPS5 COPS8 CREB1 CREBBP CRK CRKL CSNK1A1 CSNK1E CSNK2A1 CSNK2A2 CTCF CTNNB1 DAP3 DAXX DCAF6 DCN DDX24 DDX5 DES DGKZ DLAT DLGAP4 DOK1 DOK2 DRD2 DVL1 DVL2 DYNLL1 E2F1 EEF1D EGFR EIF2S2 EIF3F EIF3G EIF3H EIF6 EP300 ERBIN ESR1 EXOC7 FABP4 FEZ1 FGF1 FHOD1 FLNA FMR1 FN1 FOXC1 FOXO3 FUS FYN GAB2 GADD45G GAK GAPDH GDI2 GHR GJA1 GNAI2 GNAS GRB2 HABP4 HAX1 HCK HDAC3 HGS HIF1A HLA-F HMGB1 HNF1A HRAS HSP90AA1 HSP90AB1 HSPA1A HSPA8 HSPB8 ID1 IKBKB IL6ST ING1 INSR IQGAP1 IRS2 JAK1 JAK2 KDR KIF1C KPNA1 KPNB1 LIMA1 LRP1 MAP2K4 MAP2K6 MAP3K7 MAP3K8 MAPK1 MAPK12 MAPK14 MAPK3 MAPK8 MAPKAPK2 MAPT MARK3 MAX MEF2C MET MINK1 MTA1 MUC1 MYO18B NCK1 NCOR2 NFKB1 NFKBIA NOTCH1 NUMB NUP85 PARD3 PARK7 PDHA1 PELP1 PKN1 PLCG1 PLCG2 PLEKHF2 PPL PPP1CC PPP2R1B PRKACA PRKAR1A PRKCA PRKCB PRKCQ PRKDC PRP4K PRPF40A PSEN1 PSMA2 PSMA3 PSMB1 PSMB5 PSMB6 PSMD4 PTK2 PTPN11 PTPN12 PTPN6 RACK1 RANBP9 RAPGEF1 RASAL2 RASSF8 RB1 RBBP4 RBBP6 RELA RHOA RIPK1 RNF11 RNF5 RPL5 RPS6KA3 RUNX1T1 S100A4 SIRT6 SMAD2 SMAD4 SMARCA4 SMARCB1 SNAP23 SON SP1 SP3 SPTAN1 SRC STAT3 STUB1 STX4 THNSL2 TRIM27 UBASH3B UBB UCP2 VEGFA VIM WIPF1

Column: 12859_2017_1462_MOESM1_ESM.xlsx-Sheet1-Gene_2
Caption: sense. Thus, we used two criterions to evaluate the identified biomarkers (see Additional files **1**)  biomarker-GSE18732.xlsx, the identified biomarkers of GSE18732 dataset. (XLSX 40 kb)
Genes (248): ACTG1 ADORA2A ARPC1B BNIP3 C11orf58 CALM1 CALR CAP1 CAP2 CASP9 CBX3 CCND1 CD40 CDC27 CFL1 CFLAR CLIP1 COL1A1 COL1A2 COPS5 COPS8 CRYAB CSNK2A1 CSNK2A2 CTNNB1 DAP3 DAXX DCAF6 DCN DDX5 DNM2 DOK1 DRD2 DVL1 EEF1D EGFR EIF2S2 EIF3H EIF3K ELF3 ESR1 EXOC7 FADD FEZ1 FGF1 FHOD1 FN1 FYN GADD45G GAK GJA1 GNAI2 GNAS GRB2 GSN HCK HGS HLA-B HLA-C HLA-F HMGB1 HNF1A HRAS HSP90AA1 HSP90AB1 HSPA1A HSPA8 ID1 IGFBP3 INPP5D INSR IQGAP1 IRS1 IRS2 ITGA6 ITGB1 JAK1 JAK2 KAT5 KDR KIF1C LMNA LRP1 LUM MAP1A MAP2K4 MAP3K3 MAP3K7 MAP3K8 MAPK1 MAPK12 MAPK14 MAPK3 MAPK8 MAPT MAX MIF MKNK2 MMP2 MTA1 MUC1 MYF6 MYOG MYOZ2 MYOZ3 NCK1 NDRG1 NEB NFKB1 NFKBIA NOTCH1 NUMB PALLD PARK7 PDGFB PDHA1 PDHX PDP1 PEBP1 PELP1 PFN2 PGK1 PHC2 PIK3R3 PKN1 PLCG1 PLCG2 PPID PPP2CA PPP2R1B PPP2R3A PRDX1 PRELP PRKACA PRKAR1A PRKCA PRKCB PRKCQ PRKDC PRPF40A PSEN1 PSMA3 PSMA4 PSMB7 PSMC5 PTK2 PTMA PTN PTPN11 PTPN12 PTPN6 PTPRU RAB2A RAB5A RANBP9 RAPGEF1 RASA1 RB1 RBBP4 RELA RGS10 RHOA RHPN2 RIC8A RIPK1 RPA1 RPL5 RPS2 RPS6KA1 RPS6KA3 RUNX1T1 RXRA S100A1 S100A4 SDC2 SFN SGK1 SH3BP2 SHC1 SIRT1 SLC25A4 SLC2A4 SMAD2 SMAD4 SMAD7 SMARCA4 SMARCB1 SNCA SNRPB SORBS3 SP1 SP3 SPAG9 SPARC SPTAN1 SRC ST13 STAT3 STAT5A STAT6 STK11 STRADB STRN3 STUB1 STX4 STXBP5 SVIL TAP1 TCF3 TCF4 TCF7L2 TFAP2A TGFBR1 THBS1 THRA TLE2 TNIP1 TNNI2 TNNT1 TPM3 TRIM24 TRIM7 TRIO TSG101 TUBA1B UBB UBC UBE2D1 UBE2D3 UBE2I UBE2N UBQLN2 VASP VEGFA VGLL2 VIL1 VIM WIPF1 XIAP XRN2 YBX1 YWHAB YWHAG YWHAZ ZAP70 ZBTB16 ZFAND5 ZMYM2
